Paper: PMC7962487 (part 1 of 3)
Gene lists read by software from the paper's tables and supplementary files (Rummagene). Names were converted to human gene symbols, whatever the organism studied; row order is not kept.

Column: supp_078436.120_Supplemental_Table_S1.xlsx-Figure_2-Unnamed_1
Caption: Supplemental Material
Genes (5): PUM2 CNOT1 PUM1 CNOT8 CNOT7

Column: supp_078436.120_Supplemental_Table_S3.xlsx-Fig_2F-Supplemental_Table_S3_Gene_lists_from_comparisons_and_GO_term_results; supp_078436.120_Supplemental_Table_S3.xlsx-Fig_S2D-Figure_S2D; supp_078436.120_Supplemental_Table_S3.xlsx-Fig_S2E-Figure_S2E
Caption: Supplemental Material
Genes (827): GFOD1 CYP4F11 GPCPD1 HMBOX1 CASKIN2 EIF4ENIF1 ZFYVE21 BMI1 MYO1B LIFR VPS13A ADGRG6 TAP1 UTP20 PTS MEF2A PIAS4 SGPL1 MYEOV STXBP5 UBE2Z ANKRD52 SCYL2 CD2AP STRN3 EPB41L4B ATP1B1 CLASP2 PPP6R3 PPP3R1 SPRY4 VPS54 SIN3A SEC24B CCSAP RAB18 EEA1 ITGA6 CYP24A1 A4GALT PCTP MND1 TGFBR1 CDK8 CASTOR2 RNF216 PGM2L1 IPMK GPAT3 ZNF503 NDRG1 MFAP2 CDC42SE2 CKS2 RNF11 EXOC6 TIMP1 DNAJC24 ZC3H15 RAPGEF5 DLAT CCDC12 SRPRB APC BRD10 FHIP2A SHROOM1 KLHL21 MAP1LC3B2 EFCAB14 SMAD7 OSGIN1 GTF2B ABHD17B GNAQ TNFRSF12A TLK1 MYADM ESAM UBE2A SFSWAP MKNK2 NBN UBASH3B DCUN1D4 SNX3 IFI30 KDM6B SLC9A1 NDFIP1 SACM1L FRG1 TAF1B CRIM1 GALNT2 NCOA3 B4GALNT3 GABARAPL1 FAM8A1 PBDC1 SPIRE2 PIP4P1 PDLIM3 COQ10B BAG4 GAL MED31 PDGFB PSD3 PTPRK BCL10 FUBP1 F3 MAP2K1 PLAGL2 CCNE1 BBS4 DCUN1D1 GFPT2 SNX30 RABGGTB MARK4 SECISBP2L AFF4 MRPL39 ZBTB38 TXNL1 PDGFA ACAP2 KCTD2 TAF4 RBM27 TUBB2A GPATCH1 TM9SF2 LRP6 CDH1 CTU2 MYBL1 DAB2 SCYL1 FKBP14 USP33 C2CD2L CDYL TMTC3 RAB22A USP32 MISP WDR20 SLC43A2 ELK1 CRYZ LRP4 CYTH1 SH2B3 BRD7 CEP43 MORC3 CEP135 YOD1 KPNA5 ETFDH UBL3 GNAI1 BATF3 SLC37A3 TRIM8 MARK2 FTL HK2 PPP2R5B CEMIP2 NFE2L3 FGFR1OP2 MTMR12 TMEM41B GTF3C4 WDR26 LRRC37A2 TSC22D2 CD55 AMMECR1L JMJD1C RUMY1 HMGXB4 EHD1 RAB5B SBNO2 CHST11 NUP98 SPECC1 HMGN3 ATRN DNAJA2 MICB MSLN ISCU SDC4 ATP13A2 EPN2 B3GNT2 RNF38 RBM19 MEX3C RAB14 NOTCH2NLC FOSL1 ALG14 CHCHD7 TYW3 VGF ARID2 FZD6 MBD2 ADAMTSL5 GDPD1 EPC2 NOP16 SPINT1 SUCO CAPN5 TMEM185B QKI FBXO30 FMNL2 MT1X HES1 RBL1 RIC1 PRKCD ANK2 MED4 RNFT1 PARP2 MCAM PPP2R1B LRCH3 KRT18 SELENOS LAMC2 TSNAX TNKS2 LIN54 FERMT2 ST14 EXT2 MTMR6 CSF2RA PTPRA HSPA13 CHMP6 SESN2 PLAT ILK SPSB1 SLC7A6 KMT2E TOMM70 HIPK1 RRAS ARHGEF10L PDE6D COMT SDF2 TBC1D14 CLN8 PPM1B C4B SP100 SBF2 ERP44 SLC2A1 BAK1 RMND5A EIF4A3 IFFO2 SETX USP47 TBC1D13 RAB11A ERCC1 DTX2 CCDC82 PIGG FOXJ3 GCLC LDB1 PPTC7 PPP1R26 CERT1 FBXW11 ARRDC3 PSEN2 ENTPD7 ITGB4 NEO1 ATP6V0B TNFRSF10D LIF OSBP INSIG2 DUSP16 CCNG2 LBR RAB5IF BTBD1 NCOA6 RASAL2 MKLN1 ZRANB2 VASP PLAUR CCN1 TOB2 ERBIN WRAP73 GARRE1 VPS37A NUFIP2 ERLEC1 C1orf52 LEPROT MAP1LC3B RESF1 LMBR1L LMX1B SLC30A7 MAP2K3 RBM38 CD47 HELZ2 STK24 ZBTB4 KLC2 CC2D1B IFRD1 FNIP1 SBF1 NFKB2 CDC34 CCNE2 LEO1 DENND1B ARID3A DVL1 GRHL1 NABP1 CAP1 IFNGR2 DKK1 TMSB10 ASAP1 ANKRD33B TAF4B TRIO NCKAP1 USP53 ARL8B ATOSB ARFIP1 SNX9 CALM2 MEGF9 CARNMT1 PPARG ARFGEF1 DUSP6 SBDS TEX10 DEPDC1B CNEP1R1 ALDH1A3 POLR2K ANXA1 NPEPPS HEMK2 VTI1A COG5 VEZF1 CTAGE9 YPEL5 MTNAP1 LRP5 SLC25A12 HERC4 SNX12 BRAF DENND3 FUBP3 RBM24 JAZF1 TINAGL1 MOCS2 TBC1D12 IREB2 TVP23C TNFSF9 TMEM248 PRSS8 CNOT6L WAC NCSTN BHLHE40 MINK1 AGPAT5 MOB1B DIP2B EOGT SLC20A2 SLC3A2 TEP1 PANK3 MLLT6 HLA-E EMC2 EDEM3 MED28 NPC1 ETV5 DNAJB9 DUSP2 KIF21A KLF10 MAP4K3 B4GALNT1 CENPC SDCBP CNN3 PHACTR2 SLC7A11 RBP1 BAP1 RCL1 HBEGF CDC42SE1 MTM1 IFNAR1 VCF1 GSK3B SERPINE1 UBTD2 SMIM29 CARMIL1 WDR45 NHLRC2 TAOK1 THBS1 TPM4 CAMSAP2 CEP104 SGTB MSL1 MON1A PPP4R2 MAPKAPK2 CDC123 CMIP TUBB6 FAM177A1 ANKRD50 ZNF706 RGS14 IGF2R FRMD6 TRABD2A HHEX PGM3 OSBPL9 MACF1 ISCA2 TACC1 GTPBP2 GNPTAB UBE2B FGFR2 ZYX MOSPD1 PANX1 VCL DAAM1 ITGA5 TXLNG PHETA1 NR1H2 KDM5B ARMC7 OXR1 ZHX1 KRAS FXR2 SEC23A SASH1 LYN RAP1B SNX4 CA13 ELOA ZFAND5 VPS13D TIPARP HSPE1 KPNA2 ACBD5 MAPKAP1 ID2 ARL6IP1 TAF13 PIP4K2C LGALS1 GMFB MBIP ARL5B USP24 YRDC NOTCH2NLB TRAPPC4 EIF3J POLR2A TANC1 EXTL3 HMGCS1 NGFR ITGA3 ALKBH8 SASS6 GOLIM4 NTN1 RHEB ERBB2 THSD1 CBFB FGFR3 SKIL KLF2 EREG DUSP5 NPTN NUDT4 GJB3 CLIC4 RNF220 SLC36A1 FGD4 LAMB3 GFUS ETS1 NDFIP2 ZNF655 TNFRSF10B PTPRJ PEX14 PRRC1 CCDC126 MED13 RHPN2 POPDC3 TMEM50A UNC119 CDK12 SYNJ2 LAMTOR5 TOPBP1 SH3BP2 KIF3B ATP6V1H SCAMP2 EPS8L1 SERTAD1 MSX1 E2F6 FOXN2 RASA2 BTG1 ARHGAP12 NEDD4 RAD1 NR4A1 IMPA1 ZNF697 RELB LMBRD1 PPM1A HMOX1 BTG2 ORMDL3 SYNRG MSRB1 CCDC186 CD58 SRSF6 NAMPT CDK1 IER2 TNFRSF10A DCK FLNC DOCK9 FEM1C CYTH2 AIFM2 TMEM167B PRR12 NAGK RHOF PPT2 NFKBIE LSM1 ITPKC MAFG KIF2A NEDD4L PPIH SNIP1 LSM8 FCHSD1 MED17 HMGCR PLOD2 FAM107B BRI3 LRCH1 CTSL RBMS1 KRT15 KIAA1217 CA2 ATAD3B NEU1 TSPAN14 FUNDC1 HSPE1-MOB4 UNC50 LDLR SLBP GCLM AP1AR DPP8 LIPH ARHGEF7 TDG LETM2 GSK3A PPP1R9B LIMA1 VCAN NOTCH2NLA PEA15 CDK7 DNAJB4 METRNL LIG4 SEPTIN6 MTF2 SLC67A2 ELK3 LRPAP1 EGR1 TMEM128 APOOL BICDL1 NPAS2 MAPK6 TMED7-TICAM2 PIKFYVE HIPK3 KDM2A PLEKHA5 SPPL2A NIPA1 TIMP2 TRAPPC10 ITGA2 NECAP2 PARD6B KPNA4 RNF145 WTIP LEMD3 PAQR5 SDE2 MAFF TMEM98 PNRC1 NDEL1 EMC7 AGO2 BMAL1 TVP23B SACS INPPL1 RPS6KA3 EXOC8 NCEH1 UPP1 NETO2 CLCN2 RIOK1 PDLIM7 C6orf136 TUBGCP3 KCTD15 ANLN HYCC1 TJP1 OSBPL2 SPC25 CNOT8 CSNK1G3 TGFB1 MAP3K2 H3-5 WWC1 DUSP4 MIER1 SPINDOC GOSR2 UBA2 PPP1R13L ATP11B WNT7B RAD21 SLC26A11 TBX18 PAIP1 FRMD8 FHL3 CXADR ARL8A SLC4A7 CHUK TOR1A KLK6 LRRC37A DUSP8 IL13RA1 IGSF3 EPHA2 TOMM40L CREB3L2 SH3TC1 PARP12 P3H1 UBE2G1 KLK10 UAP1 PSMG2 POLR2J TNFAIP1 TASOR2 FAM169A SPAG9 SBNO1 STK38 ATP6V1B2 SPRY2 PRKCH MBD6 RUMY2 C18orf21 ABL2 PPP2CB AMMECR1 ERCC3 PCGF2 ARF1 SELENOI EPB41L5 EIF4E ITCH TNS4 EAF1 ARPP19 KLF5 CTSC AGPS H3-3B CDCP1 NINL JUNB SCML1 BNIP2 POLR2B PRKD3 ATP6V0E1 S100A11 RHOT1 GNL3 WBP11 MED1 PIAS1 MYL9 RALGAPB PDCD10 PLK3 ILKAP EPHA1 TBPL1 ATP13A3 CDKN1A TRIML2 DLGAP4 MAPRE1 MAP3K7 RUMY3 DCTN6 TTK CCN2 GRK3 MINDY3 ZFAND3 TPMT SNAI1 TMEM92 MRPL22 PRAG1 VSIR BAZ1A SEC24D GRB10 SNX25 KCNK1 UBR1 RABL3 SEC24A HIPK2 SLC71A2

Column: supp_078436.120_Supplemental_Table_S3.xlsx-Fig_2F-Unnamed_2
Caption: Supplemental Material
Genes (2030): H3-3B NUP54 TEX2 MAP7D1 ELOF1 FRAT2 WBP4 DEDD2 ATG3 SNX13 SDE2 C2orf69 WDR33 NOCT ZFP64 CEBPG LENG1 MKRN1 MAP2K3 SAV1 SIAH2 HROB VDR MACO1 STEAP3 KALRN CCDC43 SDF2 RUNX3 B3GNT3 OSMR WTIP ADPGK LENG9 TPST2 TYW2 NR1H2 MYLIP WEE1 SP3 KLF4 EPC2 ARHGAP1 H3C6 DTWD1 CCR10 UTP20 CTSC OCEL1 RNF44 KIAA1217 CDYL H4C15 SEC14L1 YRDC SLC36A1 ZNF469 EDRF1 DEGS1 BTG1 CNNM2 DLG4 GLA FRMD5 CXXC5 DDX59 PLAUR TMEM51 TMEM127 GTF2H2 BACH1 ERCC1 CCDC88C PER1 SASH1 STOM NUDT4 FOXO6 CEBPD VPS37A P4HA2 SMAD7 DUSP14 LZTS2 SLC35G2 RSL1D1 ATF7IP NEDD4L WDR25 MARK3 ZNF787 TNS1 AXIN1 FZD1 ITPRID2 MIER1 SLC46A3 HMGXB3 AURKA MIEF2 PRCC SNAP47 DHX32 POLR2A AK6 UTP25 CDA DIPK1B CYTH2 GPN2 MAN1A1 AHCTF1 RFWD3 ZFP36 GRWD1 CD58 VCF1 TM2D2 TRIML2 PNP ABHD15 USP15 ZCCHC24 LETM2 TNK2 SRP68 ISL2 DNAJA2 IST1 SMNDC1 UBN1 GPAT3 GXYLT1 NIP7 ADM2 KRT80 TICAM2 BCDIN3D GEMIN2 HOMER1 FBXL3 TBC1D4 HOXD8 FOXO1 POP1 TFPT DHX30 CRIM1 CDK7 RANGAP1 PPP2R2D MESP1 WTAP B3GNT4 KLC1 ATP6V1B2 TEAD4 NFKBIL1 CHIC2 CDC123 SNX4 RLF PUM1 CARMIL1 DIMT1 TPGS1 PELI1 RWDD2A RRP36 POM121 IFNGR1 AGFG2 MBNL2 CDKN1A CARMIL2 TNFAIP1 LNX2 UTP11 GEM MPLKIP PAX2 HBEGF ARL5B HSBP1L1 STK17A MGAT2 NOTCH2NLC MED6 TRIP4 EMC2 MARK2 EMP1 CAMSAP3 CKAP5 FGFBP2 CSNK1A1 FBXO34 TNFSF9 USP7 ANKRD39 LCA5 SELENOS OSBP TP53BP2 HDHD3 ALDH1A3 ASAH2B PAG1 PPP3R1 KNSTRN ARNT MON1A EHD2 NUMBL RASL10A FGF2 AGPAT4 NAA35 BMP7 LMCD1 KEAP1 APBB1 CPTP ANKRD54 CASP4 EPN2 PTPRE WFS1 PITX3 CCDC107 BRD4 IQCJ-SCHIP1 H2BC5 KMT5B TMEM87A BHLHE40 CTU1 DAGLB MYL9 SENP5 ZNF394 NRBF2 ZNF318 SAP130 LHX2 KRCC1 STXBP5 SCAMP2 OXSM QPCTL FBRSL1 SH2B3 FNDC3B CRK NCOA6 GTF3C5 ANKRD33B ARHGAP12 CASZ1 INSIG2 BCCIP UBTD1 FGFR2 STK38 PTGES LRIG1 ALKBH2 ABHD3 CPEB4 PSMG2 PACC1 HAPSTR1 NKIRAS2 ARL17A IL17RB TRAPPC3 NIPAL3 ETV3 PCGF1 HSF2 LANCL2 RCOR2 ESS2 SLC2A6 ANKRD50 CHST12 DCBLD1 GJC1 APBB2 ID3 GTF2E2 RAB11FIP5 GALNT5 PTDSS1 KCNK13 TLCD1 BFSP1 TOMM70 USP25 RUSC2 HOMEZ SAMD8 SLC38A2 ATF7IP2 PLEKHM1 CTDP1 ZCCHC3 FAM216A STK40 SMIM13 CRKL PGM2L1 PRRG1 OVOL2 TSPAN14 LRCH1 JOSD1 ZNF217 CSTF3 KIF1B ITGA5 GRPEL1 SBK1 HMGCS1 CDC34 TRIM8 PIP4P1 ATP6V1H PLEKHN1 PGAP4 NHERF1 SLC31A2 MRAP2 RNF113A PIK3CB PTGR3 MYEOV ZNF746 SS18L2 RNF223 NEK3 DDRGK1 EMILIN2 PLA2G7 PLCH2 PEDS1 ATG101 MRM3 YTHDF1 PGAP1 ADNP SLC19A2 ZNF526 CLCN2 LCAT GPX8 PIM2 SPHK1 BCAR3 SBNO1 ONECUT1 ANKRD13B MKNK2 ESF1 DYNC1LI1 RIOK1 SIK3 HSPA13 GOLPH3L TSC22D4 NKD1 SLC43A2 FBXO32 BAK1 PRKCE CCN1 PPME1 TP53INP2 SLC25A48 GNA13 PML SOAT1 GPRC5A MPV17L2 ANLN AP5B1 LRP6 PDGFC OXR1 CTPS1 PAK4 DHRSX SLC2A1 WNT10B BRSK2 IER5 PBDC1 DNAJC12 ZBTB17 ZNRF1 NECTIN2 MFAP2 TFDP2 PMP22 SERPINH1 RHOB EXT1 UBE2L3 ARHGAP10 ARHGAP23 SOCS3 TLCD3A SPRED1 ZNF467 SERPINB5 FAM131A GORASP2 CHST7 MRPL55 SUPT7L EIF4ENIF1 RGPD6 BCL7A RASSF5 ITCH RWDD2B SELENOK MORC3 GTF2H2C CATSPERB CASP8 OSBPL11 GAREM1 METTL13 SEMA4B FKBP14 RCL1 KLF3 HIF1A OXSR1 CSNK1G3 LGMN PPP2R2A SMAGP NR2F6 CRNKL1 LIMA1 TMCC2 SYS1 CERS4 IREB2 A4GALT NOPCHAP1 GEMIN6 ARC TMEM250 P2RY2 SHB AKAP8L MFAP3L POLR3C USP2 HECA TNFRSF1A TOM1L2 ADPRS CKS2 CAB39 ZNF579 GCFC2 RABIF TFG EPS15L1 ASNSD1 PSMD12 FNDC3A RNF8 OTUB2 ABAT RAPGEF2 FXN KCMF1 BCL10 PHC2 POLR3D ORAI1 NFS1 FUT8 ALKBH5 DIPK1A GAREM2 RIOK2 ULBP3 ELL CTH THAP11 HK2 SNAI1 ABRAXAS2 CLPX TERF2IP PSTPIP2 MAD2L1BP ANKRD29 TMEM92 KRAS TBC1D2 MRPL14 CRY1 LRRC59 ZNRD2 PRMT2IP RNF220 NOP16 PTRH2 FAM20C NACC2 ZBTB4 MGAT1 DOT1L RGMA PDCD2L SIN3A TET3 DNAJB1 RBM7 EPS8L1 RAB3B GFOD2 ZNF274 SPIRE1 ERLIN1 TRIM32 SLC39A3 CHAC1 ERRFI1 PTPRH MOB3A CBLL1 RMC1 PMAIP1 B3GALT4 CCDC71 FLYWCH1 DENND3 KLHL29 CCDC117 ITGA2 RAB3IL1 PLAU RSPRY1 CDX2 UNC50 PRKCD PPT2 TOMM40 MPRIP FGF18 YWHAG NR2F2 NKD2 CELF1 TMEM11 QTRT2 AFG1L ENTPD7 ABL2 ATOSB CBX2 ADGRF1 CSNK1G1 MRPS30 TMEM177 DYRK3 TCF20 GAD1 SH2D2A ATP6V0E1 UBTD2 PEX11A CASP10 PAX9 MTF1 ABCF3 BRMS1L NECTIN3 PTPN4 METRNL TICAM1 TLCD5 IFFO2 KDM6B NKX6-1 DUSP8 LMAN2L C19orf47 DENND5A TIMM9 PPP3CC RBM27 TTYH1 GPATCH2L GFPT2 PSMG4 CSF1 ASCC1 SEC22A SLC26A11 PANX1 ZNF165 ARHGAP29 MAP3K9 GEMIN7 MKRN2 FBXW11 BBS9 TUBB6 RAB3A PHF23 ANKRD52 TASOR2 NUBP1 FUT4 CACHD1 DOLK LIN54 GABRD UGCG TOR1AIP1 DNAJB4 FOXK2 FGD4 MTNAP1 RGS20 HNF4A SERTAD3 CCDC102A GJB3 RBM34 EHMT1 TBC1D12 TEX264 NMT2 KDM2A PTP4A3 FZD3 VTI1A CCDC12 TMEM42 CDIP1 ADGRE5 ZC3H15 INPP5F EEF1AKMT4 TENT5B GREB1L SF3A1 MDFI RRAS2 NOB1 RELT CHRNA5 SRPRB MIMS1 CCDC50 DAPK3 ESCO1 EGLN3 DNAJC24 BIK C17orf67 ARID3B AFF4 WNT9A TNIP1 UBXN1 SNIP1 KCTD14 PDGFB ACTR8 GRAMD1A C1orf52 TEX54 OSBPL9 FOXN2 ASB7 LIG4 KATNBL1 FGD6 EXOSC3 CEP43 RTN4RL1 HES4 LETM1 RAB22A TMED7-TICAM2 STC2 RNF19A TENT5A ABHD4 AFAP1 SIPA1L2 AUNIP MAFA MOGS MAPKAPK2 STAM UBE3A GPRC5B PPARD ECD KCTD1 EVI5L IP6K2 NAV3 CCNE1 CCNG1 CDV3 GNA12 FAM174A MRPS35 ZRANB1 GRM4 JRKL TNFRSF10A POGK RARG RHOU FAM149A FLT3LG PHLPP1 GEMIN4 UBE2S RAMACL PWP1 EFNB1 SEC24D KRTAP2-3 RPP25 TTLL4 FBXO8 KRT7 SLC2A8 FAM117A FAM222B DNMT3B SCYL1 KLF11 RAB5A ATG12 RRP8 RASSF2 ZNF639 SYTL3 PALS1 POLR3H RCE1 TMC8 MAP3K14 MR1 VAPA PPP2R1B GNE PIP5K1A BBC3 EPHA2 SLC10A4 CDC25B CDC37L1 PPP1R10 CCNE2 PLCB4 SLC25A51 SRC AGAP3 MPZL2 HPS6 PAM16 DTX2 PSTK ZNF655 BTG2 DDX24 USPL1 PREB RIGI MAML1 RYBP KIAA2013 CNNM4 HYCC1 KIF18A GATA6 DNTTIP2 CAPN12 C11orf24 SVIL GRAMD2B BCL2L1 TAX1BP1 ARFGAP2 BCL9L TMEM106A BAP1 MFSD2A EPB41L5 JAG1 ZCCHC7 FASTKD3 TRAF4 POP7 KPNA2 MED13 GNG7 TTC22 DSE CNPY2 DIP2B PPTC7 COP1 PAFAH1B1 ATAD1 TMEM135 EPS8 STARD8 PLEKHA8 C8orf76 ALG2 ETS1 BAZ1A DUSP16 C6orf136 OSBPL2 PAK6 LMX1B PSEN1 USP53 SKIL TBC1D9B GLUL UAP1 SLC35E4 CDC73 NEU1 NFKBIE PAK1IP1 ABT1 SACM1L THAP4 TRIP6 BAHD1 CEP350 MED13L ARTN KCTD7 ZYG11B KMT5C TNFRSF21 CSNK1D RIMKLA MRPL39 PSMC1 CCSER2 COQ10B ZDHHC16 MAP3K7 TIMM23 TXNL1 RAP1B HSPA9 ARHGEF28 SLC45A4 EXO1 LSM10 PCSK9 DGKA WIPI1 NCK2 SMARCAL1 DLAT LRIF1 HRK KBTBD7 DCP1A WDR20 ZNF473 PXDC1 ALAS1 IRX5 WNT7B BTAF1 EPOP RNF146 ARMCX5-GPRASP2 CAMSAP1 CASP9 ADORA2B CRY2 GLI2 CTNS MED15 PNRC1 DNAJB5 VASN RBM19 SETD1A SLC25A22 PANK3 PLK2 RRP15 SLC1A3 SPRED2 POM121C BCO2 RNF128 SYN2 GFOD1 MAP3K21 HIPK3 TOR1A LARP4B PTEN FBXW7 PPARG ABL1 SLC16A9 WHAMM SMAP2 PLCL2 ARHGEF35 ABHD17B MGLL UQCC4 AGFG1 EBI3 PLPP5 GPR137B SLC16A14 DUSP11 PROSER2 CTDSP2 CDK17 PLEK2 BNIP3 FAM219A MED8 GPRC5C CENPA ISCA2 STK10 PWP2 CDK5R2 ZNF581 TANGO6 RFK MRPL27 INPP4A PTPN9 FZD7 FZD9 MISP RNF4 ZNF777 ARID1B ALS2CL RGS10 DCAF12 UBASH3B PRRT4 ZMYND19 TM9SF4 NUDT4B PIP4K2A CITED2 SLC66A1 KLHL36 ARID1A ZBTB10 PPIF SUGT1 LPAR5 PROSER1 RFT1 DNAJA3 BTBD10 SMIM15 B4GALT3 TAF4B TMEM121 ARL14EPL KLHDC10 HTR1D NMI TENT2 SHOC2 RHEB WDR12 CORO7-PAM16 EOLA1 LIPH H2AC6 TOB2 SGMS1 TMEM248 UBE2L5 NOVA2 SETDB2 TAF5 MINK1 PLEKHG6 PTK2 NSMCE3 ANKRD37 DOCK9 E2F7 ARHGAP8 ADNP2 HIC2 LMO4 TBC1D30 RNF149 SEC31A MAGEA2B ZDHHC18 SERPINE1 PEF1 CCNG2 TRABD2A INTS10 ATP5MF-PTCD1 ZNF771 SCML2 SYNE4 CFLAR ZNF653 MAP3K20 GPHRB MAP3K2 CDK9 CDK8 TCAIM ATF5 ELOVL3 ECM1 AFTPH NPC1 C2CD2L TNK1 TMEM101 CABLES1 NGFR EVPL SACK1D BMP6 CDR2L TRIM47 ETV5 SPRY2 STPG1 MAP1LC3B2 CLASP2 CLDN4 MRTFA PPP2R3A MARK4 EMC7 RASAL2 RP2 FHIP1A MOSMO SLMAP TMEM41A CD47 FKRP ZNF703 CREBBP BLCAP SLC7A6 SPAG9 TACC2 PHF13 DPF2 TSPAN5 XKR8 TSHZ1 CUL1 ZNF597 SOX18 RGS14 NFATC1 RNF13 POMGNT2 TMEM68 CPEB3 TINF2 TUBB2A BCAS2 DNAJC3 GCLM MICB MED17 IL18 BAIAP2L1 DGKE RAF1 UPP1 BACE1 MTFMT RNF34 MEF2D LZTS1 RNF25 KCNG1 NAV1 PLK3 SWSAP1 RRP1 DUSP7 TEX10 SLC25A33 POFUT4 CREB1 BDNF DMWD ARFIP2 CA12 PITX1 KIF5A XPO6 HMGCR CBFA2T3 PGM3 TGFBRAP1 SETD3 XRCC4 ADRB1 ICAM1 TBPL1 ATG4A KLF2 TTPAL TMEM60 CACYBP AHR GRB10 REPS1 PANK4 PRR5 DDX28 CEBPA DNAJB9 EIF1AD GJB5 WDR26 IFRD1 DYRK1A CEP85L SIRT1 SOCS6 LRRC41 MRM1 DKK1 TNFRSF10B PPP4R2 MAPK8IP2 GLIS2 CRLF3 ZFAND5 MOB3B SUN3 RAB3GAP2 TMEM37 RPS6KA5 DEPP1 PCGF2 HSPA1B CWC22 CEBPB RIOX1 RAB35 PPM1D MAST3 FBXO5 SYDE1 PPP2R5B CYTH1 KHDC4 RNASE1 SEC22C SLC25A19 UBALD2 S1PR2 TFAP2A SLC2A3 PI4KB LAD1 MAST2 FOSL1 MBIP VAPB RGCC PPP4R3A MPHOSPH6 PIAS1 PRXL2C BRD1 JAGN1 SH3TC2 MBTPS2 FAM43A BAIAP2 GPR157 GTPBP8 SCARA3 DAXX MTFR1 GLIS3 CDK12 MIA2 QTGAL PITPNC1 DUSP2 SIRT4 TLX3 ANKHD1-EIF4EBP3 JMJD1C MTERF3 DDIT4 TXNDC11 NUDT16 ZNF79 GDF15 FHL2 UTP6 CDC42SE1 TIPIN C3orf52 TUFT1 DUS2 CRB3 APOLD1 GTF3C4 TMEM131L ADIPOR2 NECAP2 AGPAT5 ANKRD13C ERLEC1 MFSD12 FGFRL1 NFKBIA RTN4 QRSL1 SLC2A4 RBM42 ARHGEF2 LRFN3 RNF19B MYADM ZYX ZSWIM6 FEM1A KCTD20 TSC22D2 SCO1 WDR75 ZCCHC14 PSMD11 NFKB2 RTN4R ADGRG6 CDC27 TRMT1L NKIRAS1 DNAJA4 MED19 CCDC32 TGFB1I1 GRIN2D XBP1 NRTN DUSP5 PWWP2B RNF216 TBC1D22B SMIM10L1 TBC1D17 TUBGCP5 PIGBOS1 ZNF507 HSPA4L EHD1 PHRF1 PLEKHF1 PTPN1 PREX1 FAXC ASAP1 TRIM24 ADAT3 MINDY3 FAM184A RAB5IF PDE12 HOXB9 CDCA2 KIRREL1 FAM47E-STBD1 EFNA4 PPP2CB ADAP1 PLAGL1 FADD WNT6 CHMP7 DBR1 PPP4R3B USP47 DOHH TMEM243 ARID3A SRGAP2 CSNK1E PSKH1 EOLA2 ITSN1 LMBR1 RGS2 MNT ELOA IRS2 ZNF410 RNF182 PPM1B RNF26 DYRK2 POLR1F APBA3 CDIN1 TTC9 WDCP TRAPPC8 GLRX2 VRK3 GTF2B GSK3B ANO4 FEM1C PLIN2 CBX5 SP100 PRUNE1 TRIM5 CCDC59 UBE2T CD40 RNF38 PER2 C8orf58 ZNF609 GOLPH3 KCTD5 SH3BP2 ING1 ARID5B MPHOSPH10 ORC2 LRIG3 GPALPP1 GOLGA7B XXYLT1 BCL3 PELO BDH1 CSNK2A3 SLAIN2 AKIRIN2 SLC35A2 PRAG1 LRCH3 ARHGAP42 ARID5A ITPKC ARL8A KATNB1 RPP38 SNW1 RGPD5 HSPH1 SLC37A3 GPCPD1 CMIP FAM135A NOTCH2NLA RBM38 SERINC1 QRICH1 FBXO11 TRIM44 RANBP3 VSIR ST3GAL5 COMT ZNF280B FARS2 CHD8 ATXN2 PIAS4 PRKCI DENND5B RAB11FIP1 FERMT2 SELENOI HOXB6 ZFHX3 MBLAC1 CCM2 TFIP11 TBC1D20 TRIM33 URB2 RGPD8 EEIG1 LYPLA2 COX10 SIK1 EPOR TTC9C NPIPB2 SRRD CAV1 FRK SESN2 SLC29A3 AMOTL2 EXOSC10 MTPAP MOB2 ZSCAN26 PGF BATF3 CALHM2 DACT3 IRF2BP2 TMEM165 SGTB LATS2 TBK1 GATA2 CNEP1R1 RALGAPA1 SEMA6A SCAF4 SLC30A7 DNAJC22 SAP30 ZBED4 H3-5 PRSS8 RHPN2 TOP3B SLC67A2 SH3RF1 SPSB1 TRIO SMIM12 INO80C TMEM171 HIP1R FHIP2A UMPS ZNF821 EGFR PLEKHG1 TMEM86A LRRC8C COIL HPS5 RBM26 MTRFR PFKFB3 ALDH1B1 HSD17B12 RDH10 CSK SURF4 POU6F1 DEPDC7 POLR1E ZNF296 STX11 SLC6A17 AZIN2 MLLT10 FAM169A FRS2 F3 CNN3 FER GALNT14 PISD GPBP1 DGKD SBDS TMEM39A PPP1R8 USP45 MTFR2 MSMO1 TRIB3 AHDC1 TIPARP KIF5B ATL2 ORMDL1 CEBPZ IFI35 MAP3K8 MRPL32 FGFBP1 SLC30A1 YY1 KDM3A MUS81 KDM4B KDSR RNFT1 CHUK MCMBP GRID1 PRKD2 TTK FAM241B POLR2B HOXC13 YJU2 TBXA2R IRS1 NT5C1B-RDH14 UBALD1 CCDC134 FXR2 PDCD10 ARHGAP32 DDX56 FRMD8 MRPS2 PTPRJ GEMIN5 HSPA5 KIRREL2 SGSH STAT4 ZC3HC1 GFM2 SPATS2 KDM5B TAOK1 BRPF1 SLC61A1 B4GALT4 KDM6A NELFA FNIP1 RPP40 HYAL1 GOLGA5 PPAT WAC DLK2 CDKN2B PRRX2 NRIP1 PLAA SLC35F3 SQLE SECISBP2L HSPA2 GPATCH3 H4C14 ZNF12 KLF5 TRIP10 RNF103 CD2AP MANEAL NFE2L3 SEMA4C GOSR1 SNRK GPR39 NCOA1 RITA1 OSR2 FBXO36 ZBTB5 CNOT3 RTN4IP1 EFNB2 TMEM115 LTV1 GPHRA SIL1 TIGD5 BRD2 UBE2B DDIT3 PTPN21 RNF122 CDK18 CHST11 NCK1 WDR43 ANKRD9 PTPRK CCL26 PNO1 ARHGDIB NBN UBE2J2 BMP4 P2RY1 KHDC1 VRK2 TIAL1 HBP1 LMBR1L UBIAD1 TRIM21 SH3GLB1 RNF139 P4HA1 CEP76 DIS3 OLFM1 CLMP SOCS2 LDLR LTBR NUP98 UBC INKA1 PHLDB3 INSIG1 FBXL5 JUND MRPL17 ZFYVE9 ARL6IP5 ZDHHC13 RESF1 TSKU SLC16A10 TANC1 FANCL TRIM27 MAGEA2 ABTB2 OSGIN2 TAB2 HMOX2 LAMB3 TMEM161B GIT2 USP38 TNRC18 HAUS8 ZMYM5 SPINDOC GTF2E1 BMPR1A TOB1 CLDN23 EIF4A3 FJX1 SAC3D1 SYT1 MAP3K3 PCOLCE2 SPATA2 TBC1D23 TPPP PURA TMBIM1 ARG2 KPNA4 UNC5A RHOF HKDC1 B3GNT2 NUDCD1 BAZ2A PLEKHM2 RNF114 PROCR ARHGEF10L SRGAP1 KLF9 RIC1 ELF1 OXNAD1 DUSP4 SLC10A3 AOPEP EPHB3 GRK5 RBM15 TAF11 GNAI1 INTS15 GDPD1 FOXN3 CMTM3 AFG3L2 ZFAND3 EMC6 UBE2O ATP8B1 NIPA1 RPUSD1 LIPT1 SOCS1 RARA TRIB1 POLR3A GOSR2 NOAZFP DVL2 MESD CCNP AVPI1 LPAR1 ZCCHC9 GBF1 HMBOX1 SH2D3A POLR1C MRPL50 HERPUD1 DIP2A RHOG LDB1 SOWAHC NR4A1 WAPL CHRNA7 GLMN MRPL36 KCNK6 DNAJC1 SUFU TAF4 CDC5L ELK1 KIF13A BAG2 ANGPTL4 FXR1 TAF13 CHSY1 YARS2 ZMIZ1 GABRQ JUN PGS1 MORC2 MAP2K4 MAP1S TRAF3IP2 C1orf116 NOLC1 PSMG1 TIGD2 UBE2R2 PLIN3 RELB SYNE1 NUFIP1 ZNF628 SOS1 DENND2C SYNJ2 F8A1 ABHD8 SLX9 STRIP1 BCAR1 ARL4D NFIL3 PSD3 LRFN4 FBXO30 RBM23 MIER2 TMEM52 NDUFAF4 ZNF786 IRAK2 DNAH14 PAPOLG TRAM2 SLC13A3 YAE1 SNX9 DPEP1 PEX13 CHORDC1 OTULINL TMEM151A BCL6 TGS1 ELOVL5 ZNF346 LRRC42 EXOSC4 NAF1 MOSPD2 C18orf21 RNF170 SNX16 TIFA AAR2 TUBD1 ERCC6 CDKN1B PPP1R1C SLC37A1 CBX4 VCL SIN3B STAT3 GRAMD1B HYAL2 RBM15B MAX TMEM185B KANSL2 CSTF2 BMP2K LRRC8A RNF126 ZNF574 NIT1 CREB3L2 LRRC3 FKBP15 FBXL12 ULBP2 CSRNP2 DNAJA1 MAP2K1 MED4 F8A3 SYBU LIPE REXO2 SBNO2 LPP TMEM109 WDR53 STXBP3 SOX8 PPM1K NXT1 SERTAD1 PALM2AKAP2 VWA1 TERF2 KIAA0586 ZNF74 GIPR SLC4A1AP SRF MTF2 RALGAPB RBM48 NDEL1 PTER DNAJC30 POLR3B IVNS1ABP TJP1 SIDT2 CPA4 CHKA FBXO22 PLAGL2 ELAC1 BYSL RANBP9 ZNF827 IFT46 RIPK2 NSDHL THEMIS2 ZNF706 PLEKHO1 PPP1R13L SUPT20H FBXO46 TNFRSF12A TGFBR3 IL4R NET1 INTS12 TBC1D9 AHSA1 TACC1 SLC29A1 TRIM62 TNS4 ABHD6 PLEKHF2 KCNJ12 DLGAP4 GLRX TMA16 EXOC8 TMEM216 EAPP ASPHD1 LRRFIP2 ZNF174 NABP1 HYLS1 UBR1 NOTCH2NLB SMARCD1 YPEL5 PPP4R1 PRPF4 HERC4 PHLPP2 MCC LDLRAP1 OGFR ZFP1 PTGS1 VPS37B SFN FZD2 AMBRA1 KRABD5 MBOAT1 MTMR6 CLN8 NINJ1 LINGO1 PEX14 HCCS ZNF92 CBX8 DUSP1 SETD2 SMTN JMJD6 YIPF4 TBX18 GAN GAR1 COX6B2 SERP1 KIAA0513 NGLY1 KCNK1 RIN1 PMF1 RAPH1 ZDHHC9 CD55 POLR1H CNOT2 SLC30A6 CCN2 VPS18 AKNA ALG1 GPR180 MYO1E RAB9A CDR2 DGAT2 TYW3 SERTAD2 NDUFV3 MICA KLHL26 UBR2 RNF144A ARHGEF7 MED21 ZNF672 EVA1C PDGFA SEPHS2 TMCC1 IRF1 HS3ST1 ELP4 HMOX1 PRIMA1 AIMP2 AKR1B10 BSDC1 KAZN RINT1 MED1 RHEBL1 SMAD3 TADA2B MPZL1 VPS25 SHROOM2 NIPAL1 ZNF576 CEP85 SLC9A1 BAMBI ST3GAL4 UBE2A EPHX4 TLK1 BAG3 PSEN2 CITED4 CASKIN2 ASF1A FZR1 SEC24B BCL2L11

Column: supp_078436.120_Supplemental_Table_S3.xlsx-Fig_2F-Unnamed_3
Caption: Supplemental Material
Genes (482): MAP3K7 SEC24B CHST11 SNX9 SLC43A2 SDE2 ERCC1 MAFF JAZF1 TVP23C KMT2E COQ10B CENPC CNEP1R1 NOP16 CA2 PIKFYVE PIAS1 NOTCH2NLC RBM27 NR4A1 RAB5IF CDK8 GNL3 FBXO30 LAMB3 PLAUR HMGCR PDLIM7 USP53 FAM169A BTG1 TOB2 PRKCH WDR45 PGM2L1 TMEM41B GTF3C4 GTF2B TOMM70 MTM1 STXBP5 OSBPL2 CASKIN2 TBX18 TJP1 ERBIN IPMK ITGA5 UNC50 MRPL39 TMEM92 ENTPD7 KIAA1217 SNAI1 FNIP1 H3-5 MLLT6 HIPK3 ACBD5 HK2 BHLHE40 ATP6V0E1 BTG2 NCOA3 SMAD7 VCF1 FRMD6 CCNE2 TSC22D2 DNAJC24 ZNF706 PSEN2 NOTCH2NLA MED13 SPINDOC NPC1 EPB41L5 ETV5 TVP23B HMGCS1 OSBPL9 ZYX LDLR CTSC ANKRD50 NECAP2 UAP1 MAPK6 DUSP2 CDC34 CD55 FERMT2 CYTH2 RMND5A SEC24A DENND3 UBTD2 EMC2 PARD6B KRT15 TEP1 DKK1 GTPBP2 YRDC MCAM GFOD1 CCDC126 LRCH1 CCDC12 NCOA6 YOD1 BCL10 RASA2 PPM1B MBIP SESN2 RAD1 SBNO2 ETS1 CDC42SE1 MTNAP1 FCHSD1 NUFIP2 ALKBH8 MND1 GDPD1 RBM38 CYTH1 RBM24 TTK TNFRSF12A HMOX1 JMJD1C NDEL1 DUSP5 MKNK2 LIPH THBS1 WAC SYNJ2 ANKRD33B EHD1 SPRY2 NAMPT CRIM1 PLAT USP47 ELK1 MICB NAGK CMIP A4GALT MYADM SLC3A2 LMBRD1 EPB41L4B DUSP4 STRN3 EPN2 TSPAN14 PLAGL2 NFKBIE GSK3B PPP2R1B RNF216 NFKB2 TRIML2 HBEGF NDRG1 TUBB2A UBE2A SACM1L SELENOI SPSB1 ARID3A ZNF697 CCNG2 WNT7B SLC37A3 SNIP1 TNFSF9 GCLM PRAG1 CDK7 NUDT4 TXNL1 CCSAP CALM2 PRSS8 TNFAIP1 RHPN2 ZRANB2 EXOC8 ARL5B MEF2A SDF2 RBM19 CYP4F11 EDEM3 SBDS MIER1 TNFRSF10A MAP2K3 MARK2 DIP2B E2F6 DAB2 FOXN2 PDGFB ABHD17B TEX10 ATOSB FUBP1 PDCD10 RESF1 NCEH1 TAF4B KLK10 LMBR1L EEA1 MISP APC CCDC186 ITGA2 VCAN TOR1A KPNA4 CC2D1B DLGAP4 SEC24D EPC2 SKIL PPP2R5B MAP3K2 SLC9A1 TASOR2 MKLN1 NR1H2 MORC3 KIF21A TANC1 COMT MAP1LC3B PSMG2 IMPA1 MED17 HYCC1 CAMSAP2 ZC3H15 TMEM248 CA13 DNAJB4 CHCHD7 GARRE1 RELB PPT2 RASAL2 TIPARP RALGAPB C2CD2L RIC1 TNFRSF10B CDCP1 VTI1A B3GNT2 SH2B3 SP100 POPDC3 PPP2CB NBN ARHGEF7 FGD4 KRT18 SECISBP2L METRNL BATF3 CNOT6L CCN1 PIP4P1 POLR2A RGS14 VPS37A JUNB NABP1 GJB3 OSBP YPEL5 MON1A EPS8L1 PEX14 TACC1 WDR20 MAP4K3 NUP98 KDM5B GCLC PIAS4 SIN3A ARID2 LEMD3 PPM1A PDGFA SDCBP CEP43 CTAGE9 CD58 KLF2 CCN2 C18orf21 SLC26A11 RHOF PSD3 ZFAND3 RAP1B CNOT8 EPHA2 CNN3 IREB2 DNAJB9 GNAI1 RIOK1 HHEX SDC4 ELOA FEM1C TRAPPC4 BAZ1A DAAM1 NOTCH2NLB CDYL FOSL1 C1orf52 MSRB1 KPNA2 EIF4ENIF1 SCAMP2 PARP12 LIN54 GABARAPL1 OSGIN1 RNF38 SLC7A11 UBASH3B USP32 ARHGAP12 PNRC1 TAF13 MYEOV SLC2A1 KDM6B AFF4 USP24 GPAT3 INSIG2 SCYL1 TXLNG HELZ2 H3-3B RAB5B TAF4 MSL1 SELENOS TAOK1 EREG MTF2 NCSTN KRAS LRCH3 PLEKHA5 ZFAND5 ATP6V1B2 HSPA13 POLR2B FXR2 DUSP16 TBC1D12 SASH1 LETM2 GRB10 LMX1B ARL8A RBMS1 TMED7-TICAM2 FHL3 SLC20A2 UBR1 NGFR LIMA1 SYNRG KLF5 SERPINE1 VCL TRABD2A PBDC1 BAG4 CSNK1G3 TINAGL1 FOXJ3 CEMIP2 NEDD4L PANX1 WDR26 SUCO PPTC7 CKS2 IFNGR2 SH3BP2 RAB22A MYL9 TUBB6 SLC67A2 FRMD8 CD2AP SACS SRSF6 KCNK1 SLC30A7 TRIM8 UBE2Z ISCA2 MAP2K1 UPP1 PIGG IFFO2 PRKCD LRP6 SERTAD1 CSF2RA CLN8 SNX4 LIG4 CTSL ITCH C6orf136 IFRD1 CDC123 EIF4A3 VSIR UBE2B TMEM50A PLK3 HLA-E TAF1B HERC4 RHEB ITPKC TBPL1 QKI FHIP2A RCL1 MAP1LC3B2 AMMECR1 TYW3 DNAJA2 CDKN1A NFE2L3 DTX2 GOSR2 DUSP8 ERCC3 BAK1 DCUN1D1 F3 KIF2A TRIO NEU1 KDM2A PCGF2 LDB1 LEO1 CDK12 PPP4R2 ABL2 ASAP1 ATP6V1H VASP RNFT1 UBE2G1 ARHGEF10L EMC7 SGTB
